Gene lists read by software from the paper's tables and supplementary files (Rummagene). Names were converted to human gene symbols, whatever the organism studied; row order is not kept.

Genes (97): ADAMTS10 AFF3 ALAS2 ANKHD1-EIF4EBP3 ARHGEF1 ARHGEF2 ARID1A ATP8B2 BTBD3 CACNA1H CALB1 CELSR3 CIC CIZ1 CRAMP1 DACT1 DCAF17 DDN DIO3 DLGAP2 DVL3 DYRK1B E2F3 EID1 FIRRM FNBP4 FOXRED2 GABARAPL1 GGA3 HACL1 HBA2 HEMK1 HIPK2 HJURP IGF2BP1 IKBKB KCNMB2 KMT2A KMT2E LENG8 LMTK3 MDGA2 MIDN MRPL19 MRPS11 MRPS23 MRTFA MYCBP NDFIP1 NEGR1 NEURL1 NIN NPR2 NRGN PCDHGC4 PCGF2 POU6F1 PROSER1 R3HDM2 RAN RASA1 RBM38 RINT1 RNF123 RPRML SCUBE1 SEMA3F SH3YL1 SHKBP1 SLC1A2 SLC24A4 SLC41A2 SLC4A8 SMG7 SOS2 SPATA31F1 SST STXBP6 SWT1 SYN2 SYNE2 SYNJ2 SYT17 TAFA1 TENM3 TFAM THSD7A TMEM131L TMEM254 TRRAP TTC28 UAP1L1 UNK USP7 VCAN VPS25 ZFX
Column: Data_Sheet_2.xlsx-Table_S2-Supplementary_Table_2_List_of_DEG_Differentially_Expressed_Gene_from_RNA-Seq_analysis_results_Cyfip2_-
Caption: tissue from E18.5 WT, Cyfip2+/−, and Cyfip2−/− mice, to identify any molecular changes (Table **S1**)  Click here for additional data file

Genes (72): ADAM12 ADGRA2 ADGRF5 ALOXE3 ALX4 BECN1 BGN C19orf44 C1QTNF7 CAPN11 CAVIN1 CD93 CLEC14A COL1A2 COL4A1 COL4A2 COL6A1 CPNE8 CXCL12 CYFIP2 CYP1B1 DCT DPM1 EHD2 ELF5 ENG FASTKD2 FBLN5 FGFR1 FNDC9 FOXC1 GPR88 HEYL HIF3A HOPX ICAM2 ITGB4 ITIH5 LAMC1 LAMC3 MAN2A1 MAP3K1 MECOM MRPS11 MRPS23 MYCBP NID1 NID2 PCDHGB1 PDE7B PDLIM1 PECAM1 PIEZO1 POSTN PRND PTPRB RASSF9 RBMS1 RLBP1 RPS12 RPS16 SEMA3B SERPINB9 SLC4A10 SNRPC SNTB2 TBX18 TMEM254 TNS1 UBC VWF ZC3HAV1
Column: Data_Sheet_2.xlsx-Table_S3-Supplementary_Table_3_List_of_DEG_Differentially_Expressed_Gene_from_RNA-Seq_analysis_results_Cyfip2-_-
Caption: tissue from E18.5 WT, Cyfip2+/−, and Cyfip2−/− mice, to identify any molecular changes (Table **S1**)  Click here for additional data file

Paper: PMC6338024
